Paper: PMC9268438
Gene lists read by software from the paper's tables and supplementary files (Rummagene). Names were converted to human gene symbols, whatever the organism studied; row order is not kept.

Column: molecules-27-04225.nxml--Unnamed_3; molecules-27-04225.nxml--Unnamed_9
Caption: Dalian Institute of Chemical Physics, Chinese Academy of Sciences. Sample information is shown in **Table 4**  Sample information of 39 batches of ginseng *S21S22S23S24S25S26S27S28S29S30S31T1T2T3T4T5T6T7T8
Genes (14): RPS19, RPS17, RPS21, RPS28, RPS25, RPS29, RPS26, RPS23, FAU, RPS18, HTR1E, RPS27, RPS24, RPS20

Column: molecules-27-04225.nxml--No_1
Genes (13): RPS26, RPS28, SLC25A5, RPS27, RPS25, RPS24, RPS23, HTR1E, FAU, RPS29, CD4, CD1A, RPS21
